Source: Rummagene, which extracts columns of genes from supplementary tables. Genes are given as human symbols even where the study used another organism, and not in the table's order.

Genes (44): ADCY9, ANGPTL4, AURKB, CA2, CD24, CD4, CD74, CDC20, CDK6, CENPF, CKS2, CTSC, DLGAP5, DNM1, DSG2, GBP2, HLA-DMA, HLA-DPA1, HLA-DRA, IFI30, IGF2BP3, ITGA1, KIF20A, KRT8, MME, MMP1, MR1, MYC, NEK2, NOTCH3, NUSAP1, PEG10, PLK2, PMAIP1, PTTG1, RGS2, RRM2, SATB2, SFRP4, STMN1, TMEM97, TXNIP, UBE2C, UHRF1
Column: Table_4.XLSX-all_cor-gene2
Caption: of variation for all the genes included in the correlation analysis are shown in **Supplementary Tables S4**  Correlation coefficient and P-values for the correlation between genes in sub-network and hub genes  Click here for additional data file

Genes (657): ABCA6, ABCA8, ABCA9, ABHD5, ABI3BP, ACAN, ACSL5, ACTG2, ACVR2A, ADAMTS2, ADAMTS5, ADAMTS9, ADAMTSL1, ADAMTSL4, ADCY4, ADCY9, ADGRL2, ADIRF, ADPRH, AFF3, AHNAK2, AK5, AKAP19, AKR1C2, AKR1C3, ALDH3B1, AMOT, ANGPTL4, ANGPTL5, ANK3, ANKH, ANKRD29, ANKRD35, ANKRD6, ANLN, ANO3, ANXA2R, ANXA3, AOX1, APBB1IP, APOBEC3B, APOBEC3G, APOL1, APOL3, ARHGAP11A, ARHGAP20, ARHGAP29, ARRB1, ASF1B, ASPA, ASPN, ATF3, ATL1, AURKA, AURKB, B3GNT5, BAIAP2L2, BAMBI, BCAT1, BCHE, BDKRB1, BEND5, BEX4, BHLHE41, BPIFB4, BST1, BST2, BTN3A2, BTN3A3, BUB1, C11orf87, C14orf132, C1GALT1, C1R, C1S, C4orf33, CA2, CADM1, CALCRL, CALHM5, CAMK2N1, CAPG, CARD6, CBLB, CBX7, CCBE1, CCDC112, CCDC86, CCL13, CCL26, CCN4, CCN5, CCN6, CCND2, CCNO, CD14, CD24, CD36, CD4, CD68, CD74, CDC20, CDC6, CDCA3, CDCA7L, CDH10, CDK6, CDKN1C, CENPF, CENPI, CENPK, CENPU, CENPV, CES1, CFB, CFD, CFHR1, CFI, CHL1, CIB2, CIP2A, CKS2, CLCA2, CLDN1, CLDN11, CLEC3B, CLGN, CMKLR2, CNIH2, CNIH3, CNTNAP2, COL11A1, COL14A1, COL18A1, COL22A1, COL4A5, COLEC12, COMP, COPZ2, CORO2B, COX7A1, COXFA4L2, CPA4, CPE, CPNE8, CPZ, CRADD, CREG1, CRIP1, CRISPLD2, CRLF1, CRYAB, CSDC2, CST1, CST2, CSTA, CTSC, CTSZ, CXCL1, CXCL16, CXCL6, CXCL8, CYB561, CYB5R2, CYGB, CYP1B1, CYP26B1, CYP2E1, CYP39A1, CYP3A7, CYP4V2, CYP4X1, DCN, DEPDC1, DEPP1, DEPTOR, DHCR24, DHRS7B, DHRS9, DHX58, DIPK1B, DKK1, DKK2, DLGAP5, DLX1, DLX3, DNAAF11, DNAJC24, DNM1, DOK5, DSG2, DTL, DUXA, DYRK4, E2F6, EBF3, ECM2, EFHD1, EFNA1, EFNB2, EFNB3, EGFLAM, EHD3, ELK3, ELN, ENG, ENPP1, ENTPD1, EPAS1, EPB41L3, EPDR1, EPHX1, ERAP2, ERCC6, ETS2, ETV1, EVI2A, EYA2, EZH2, F2RL2, F8, FABP3, FABP4, FADS1, FADS2, FAM162B, FAM180A, FAM20A, FANK1, FAR2, FBLN7, FBN2, FCRLA, FGF5, FGF7, FGG, FILIP1L, FIRRM, FLG, FMO3, FMO4, FMOD, FNBP1L, FNDC1, FOSB, FSD1, FSTL5, FXYD6, GALNT1, GALNT9, GATA2, GBP2, GCNT1, GDF5, GDPD3, GHDC, GHR, GJC1, GLDN, GLRB, GLRX, GMFG, GNG2, GPAT2, GPC4, GPNMB, GPRC5A, GPX3, GPX7, GREM2, GRIP1, GRPR, H1-1, H1-3, H1-5, H2AC16, H2AC4, H2AC7, H2AC8, H2BC14, H3C1, H3C2, H3C3, H3C6, H3C8, H4C13, HAPLN1, HAS1, HEPH, HES4, HES5, HEY1, HHIP, HLA-DMA, HLA-DMB, HLA-DPA1, HLA-DRA, HLA-F, HMGCS1, HMMR, HNMT, HOXA11, HOXC10, HRCT1, HS3ST3B1, HSD11B1, HSD17B14, HSD17B2, HSD17B6, HSPA1B, HSPB2, HSPB7, HSPH1, ICAM2, ID1, IFI27, IFI30, IFI44, IFI44L, IFIT1, IGF2BP3, IGFBP5, IGFBP6, IGIP, IL26, IL6, IL7, IL7R, INA, INKA2, INMT, INPP4B, IRAK3, IRX3, ISLR, ITGA1, ITGA7, ITGA8, ITGB2, ITGB5, ITGB8, ITGBL1, ITIH5, JUP, KCND2, KCND3, KCNK6, KCNMB1, KCTD12, KIF11, KIF18A, KIF20A, KIF20B, KIF2C, KIF4A, KLK3, KNTC1, KRT14, KRT16, KRT18, KRT8, KRT81, KRTAP1-1, KRTAP1-3, KRTAP1-5, KRTAP2-3, KYNU, LAMB2, LARGE1, LBP, LEPR, LGALS3BP, LIN7A, LMO2, LOX, LRMDA, LRRC17, LRRC32, LSP1, LTBP1, LTBP2, LY96, MAB21L2, MAOB, MAP3K7CL, MAPK13, MARCKSL1, MB21D2, MDK, MEIS2, MELK, METRNL, MFAP4, MFAP5, MGST1, MLLT11, MME, MMP1, MMP13, MMP16, MPPED2, MR1, MRAP2, MSC, MSMP, MSR1, MSX1, MT1M, MTSS1, MX2, MYC, MYH10, MYH11, MYLIP, MYO1D, NAAA, NAMPT, NANS, NASP, NAT1, NCAPH, NDC80, NDRG1, NEDD4L, NEFH, NEK2, NETO2, NFASC, NFE2L3, NGF, NINJ2, NME5, NNAT, NOSTRIN, NOTCH3, NPAS1, NPR3, NR4A2, NRARP, NRP2, NRXN2, NTF3, NTNG1, NUPR1, NUSAP1, OAS2, OGN, OLFML1, OLFML2B, OSR2, PALMD, PAMR1, PARP10, PARP3, PBK, PCDHB16, PCDHB2, PCDHB4, PCGF5, PCLAF, PCOLCE2, PCSK5, PDE1A, PDE1C, PDGFRL, PDLIM1, PDPN, PEG10, PELI1, PGBD3, PGF, PI16, PID1, PIGZ, PIM1, PKIB, PLA2G5, PLAAT3, PLAC9, PLAG1, PLK2, PLPP7, PLSCR4, PMAIP1, PNMA2, PODN, PODXL, PORCN, PPIA, PPIC, PPL, PPP1R14A, PRC1, PRG4, PRKD1, PROS1, PRR11, PRSS3, PRSS35, PRUNE2, PRXL2A, PSG9, PSMB9, PTBP2, PTGDS, PTGER2, PTGES, PTGS2, PTTG1, PTX3, QPCT, RAC3, RAD51AP1, RARRES2, RASIP1, RBP1, RDH5, RGS2, RGS5, RNASEL, RNF144A, ROR2, RRAD, RRM2, RTP4, SACS, SAMD9, SAMD9L, SATB2, SBSN, SCD, SCG2, SDC1, SDC4, SEL1L3, SEMA3A, SEMA3D, SERINC2, SERPINA9, SERPINB1, SERPINB2, SERPINB7, SERPING1, SFRP4, SGIP1, SGK1, SHISA2, SHISAL1, SIDT2, SKAP2, SLC15A3, SLC16A4, SLC16A9, SLC1A1, SLC22A23, SLC29A4, SLC2A5, SLC31A2, SLC35F2, SLC38A1, SLC46A3, SLC4A4, SLC7A2, SLPI, SMIM1, SMOC2, SMPD1, SNCA, SNCG, SORBS2, SOX11, SPAG5, SPATA18, SPC25, SPDL1, SPRY4, SRGN, STAT5A, STK32B, STMN1, STMN3, STON2, SYNDIG1, SYNGR2, SYT1, SYT14, SYT7, TAGLN3, TCEAL2, TCEAL7, TEX10, TFAP2A, THNSL2, TIGD2, TIMP3, TINAGL1, TIPE3, TLR3, TMEFF2, TMEM100, TMEM140, TMEM144, TMEM171, TMEM47, TMEM62, TMEM97, TMSB15A, TMSB15B, TMT1A, TMTC1, TNFAIP6, TNFRSF11B, TNFRSF14, TNNC2, TNS3, TOMM34, TOP2A, TP53I11, TPK1, TPX2, TRH, TRIM22, TRIP13, TSC22D3, TSPAN5, TTK, TUBB2B, TXNIP, UBA7, UBE2C, UBE2T, UCHL1, UHRF1, VAMP8, VANGL2, VCAN, VGLL3, VMO1, VSIR, VSNL1, WDHD1, WFDC1, WNT2B, XG, XYLT1, ZBTB20, ZEB1, ZEB2, ZFPM2, ZIC1, ZNF185, ZNF365, ZNF415, ZNF423, ZNF521, ZNF671, ZWINT
Column: Table_2.XLSX-Sheet1-Name
Caption: in Figure 1C, and a complete list of the robust DEGs is provided in **Supplementary Table S2**  The details of all the robust DEGs  Click here for additional data file

Paper: PMC7793715
